Paper: PMC12592435
Gene lists read by software from the paper's tables and supplementary files (Rummagene). Names were converted to human gene symbols, whatever the organism studied; row order is not kept.

Column: 42003_2025_9088_MOESM2_ESM.pdf-11-AKT1
Genes (6): SHC1, BRAF, MECP2, KRAS, HRAS, CREB1

Column: 42003_2025_9088_MOESM2_ESM.pdf-12-Symbol
Genes (6): RAF1, JUN, BDNF, NRAS, PTPN11, SLITRK1

Column: 42003_2025_9088_MOESM2_ESM.pdf-14-Symbol
Genes (13): SIRT1, SIRT2, HDAC4, RBBP4, MEF2D, HDAC6, CREBBP, SIRT5, SIRT3, HDAC2, MEF2C, SIRT6, HDAC8

Column: 42003_2025_9088_MOESM2_ESM.pdf-15-Symbol
Genes (5): ENO2, HK2, ENO1, HK1, LDHA

Column: 42003_2025_9088_MOESM2_ESM.pdf-16-ENO3
Genes (14): PKM, LDHB, GAPDH, LDHA, ALDOC, ALDOA, PFKM, ALDOB, PGK1, HK3, LDHC, TPI1, GPI, PGAM1

Column: 42003_2025_9088_MOESM2_ESM.pdf-18-STAT3
Genes (19): STAT6, IL10, TLR4, TLR2, IRAK4, IL17A, IL1B, CCL2, MAPK1, STAT3, IFNG, STAT1, S100A8, IL12B, CCL5, MAPK3, CXCL8, IL6, PTGS2

Column: 42003_2025_9088_MOESM2_ESM.pdf-19-IL6
Genes (6): S100A9, TNF, CCL5, NFKB1, IL17A, IL18

Column: 42003_2025_9088_MOESM2_ESM.pdf-20-CEBPB
Genes (7): IL10, MSR1, MRC1, TGFB1, IL13, IL4, PPARG

Column: 42003_2025_9088_MOESM4_ESM.xlsx-Fig_5A_PlasmaProteome-SubjectID
Genes (18): NIF3L1, PUS7, FOLR1, MYOM2, LDHA, FTMT, ECHS1, FAM110A, EEF2K, FGF19, MYBPC1, IL36A, DCP1B, ATP5PB, CFL2, FGL1, ATP6V1F, APOBEC2

Column: 42003_2025_9088_MOESM4_ESM.xlsx-Fig_5D_proteomicsclustering-name; 42003_2025_9088_MOESM4_ESM.xlsx-Fig_5D_proteomicsclustering-shared_name
Genes (65): IFI16, ADH1C, SFTPD, HMGCS2, H2AC1, MAT1A, ACTN2, FGF19, ATP6V1F, FTCD, RNASE3, MYBPC1, CCT8, NIF3L1, APEX1, C6orf58, GLYAT, BPI, PIP, HNRNPA0, UBE2G1, CELF2, SNRPB2, CRP, H2BC12, CYP2C19, H2BC26, ADSL, CFL2, COQ9, NTS, H2BC21, CCT7, SPI1, H1-2, ALDH2, MNDA, C1QC, ADH1A, VIM, LDHA, ADH4, AKR7A3, GSTA2, FGR, IL36A, SMC3, CD2, MMACHC, SAA1, IGFBP1, H2AC11, H2AC25, NCF1, SERPINB1, STMN4, H1-10, AKR1C4, GCG, PADI4, ECHS1, CAP1, GRIA4, SAA2, MMP8

Column: 42003_2025_9088_MOESM4_ESM.xlsx-Fig_7F_protein_exRNA-Gene; 42003_2025_9088_MOESM4_ESM.xlsx-Fig_7G_exRNAgenes-Gene
Genes (70): TTC22, MACROD1, PCDHGB3, KNOP1, CD58, GRP, ADCY6, HMCES, RPL8, CARS1, OR1N1, IL31, PPFIA4, REC114, GGPS1, CEBPD, SETD3, DNAJC15, SYN1, NIBAN3, NUP98, RIBC1, STAB1, SLCO2A1, NUCB2, TOB2, ZNF875, SNCA, SYT12, CYB5D2, PHIP, COL16A1, HMGXB3, NLRP7, SYN3, COX19, ARHGAP23, SPX, GRIFIN, SNORC, PCSK9, FBXO45, ARFIP1, ZNF532, RADX, PODXL2, DCLRE1C, SH3TC1, CADM2, SLC11A2, DAZAP1, EVC, PRRT4, SDK2, SGCE, OGFOD3, FAM178B, GRIK3, TSTD1, C8orf90, AKR1C3, UBE2H, GPRC5C, ZBTB38, PNMA8A, MED16, SLC27A1, MATN4, GCC2, FAM171A1

Column: 42003_2025_9088_MOESM4_ESM.xlsx-Fig_S3_S4_gProfilerEnrichment-converted_alias; 42003_2025_9088_MOESM4_ESM.xlsx-Fig_S3_S4_gProfilerEnrichment-name
Genes (177): COPS7B, IGFBP3, VSIG4, RBL2, CD27, RUVBL1, ARFGAP1, HRG, EIF5A2, SNX3, CCN2, CTSE, ATF6B, OLFML3, NETO2, PUS7, IFNL4, IL26, MRPL33, PNLIP, MYOM2, KATNAL1, GMPS, QSOX1, WARS1, NUDT12, GBP2, ART3, IDH3G, CRYZL1, BMP6, FETUB, CAMP, SELENBP1, ESM1, CDA, PPM1G, MSTN, VPS25, VPS4A, JCHAIN, ACAT2, TOM1L1, FTMT, GPD1, STC1, EEF2K, GLTPD2, FGF19, PDIA3, ZC4H2, PCYOX1, IL36A, CTHRC1, ITIH4, ZRANB1, APOA5, COA4, ENO2, CCDC134, SRP14, GSTM1, ASCC2, EPO, NIF3L1, UBE2G2, S100A8, IGF1, LMAN2, IL21, STXBP6, RTN1, KIAA0040, MMP2, FOLR1, FAM3D, SVEP1, MBD1, ENPEP, RANGAP1, AHSG, SIGLEC14, ISM1, SIGLEC5, ATP1B1, CFHR1, CKB, MDM4, TP53I11, APOB, HAVCR2, F10, TMCC3, SNCA, CFL2, NSFL1C, MYBPC1, RCAN3, FAM110A, APOF, APOBEC2, IBSP, TRIM5, CHGA, SLITRK1, USP12, COX7A1, ECHS1, UBE2L6, COLGALT1, ATP6V1F, APOC3, SERPINA11, PPP2R1A, SPATA20, PCOLCE, VTI1A, POP7, MSN, HSD17B8, GNPTG, TXNDC5, CTSZ, CRIP1, TNXB, CDH23, PSAPL1, PRAME, HBQ1, ANTXR2, GRIA4, ALDH5A1, ALPI, TIMM13, COPS8, FSTL1, IFNA16, APOA1, OMD, DEPP1, LDHA, ALKBH2, S100A6, LIPG, KRT19, CKM, HTRA1, DCP1B, FURIN, ASB9, FGL1, GINS1, SLC14A2, TAGLN, C14orf93, S100A5, RBP4, GALE, TFB2M, IFNB1, SPARCL1, LIMK1, SERPINF1, SEMG1, TIMP2, CD96, RNASE6, C3, S100A11, KNG1, IL16, AIF1L, CDK5RAP3, CFD, IRF5, ATP5PB, CYP3A4
